Gene lists read by software from the paper's tables and supplementary files (Rummagene). Names were converted to human gene symbols, whatever the organism studied; row order is not kept.

Genes (44): STAT4, CD3D, IL13, CCR8, CD79A, IL17A, KIR3DL2, KIR2DL4, VSIG4, CD8A, CD68, KIR3DL3, STAT5B, GZMB, HLA-DPA1, CCL2, FOXP3, KIR3DL1, MS4A4A, GATA3, CD19, IRF5, HLA-DPB1, CEACAM8, KIR2DL3, STAT1, HLA-DQB1, CD3E, CD2, CD163, KIR2DL1, IL21, BCL6, HLA-DRA, KIR2DS4, STAT3, CTLA4, STAT6, STAT5A, CD8B, CCR7, LAG3, IL10, CD86
Column: 3216285.f1.docx-16-Gene_markers
Caption: Supplementary Figure S1 : functional characteristics of MYC in COAD. Supplementary Figure S2 : correlation analysis between 7 predictive ceRNAs and MYC in COAD. Supplementary Figure S3 : UMODL1 and OIT3 expressed levels in pan-cancer. Supplementary Figures S4 and S5 : genomic alterations of UMODL1/OIT3 in COAD. Supplementary Figures S6 and S7 : functional enrichment analysis of UMODL1/OIT3 and related genes in COAD. Supplementary Figure S8 : evaluation of methylation. (A) UMODL1. (B) OIT3. Supplementary Table S1 : IHC of MYC in Human Protein Atlas database. Supplementary Table S2–S4 : relationship between LINC00114/UMODL1/OIT3 expression and clinicopathologic parameters of COAD patients. Supplementary Table S5–S7 : the association between the expression levels of LINC00114/UMODL1/OIT3 and clinical factors. Supplementary Table S8–S10 : univariate and multivariate analyses of clinicopathological characteristics in COAD patients. Supplementary Table S11 : correlation analysis between UMODL1 and biomarkers of immune cells in COAD. Supplementary Tables S12 and S13 : correlation analysis between UMODL1/OIT3 and biomarkers in CRC (Supplementary Materials)  Click here for additional data file

Paper: PMC9277212
